Source: Rummagene, which extracts columns of genes from supplementary tables. Genes are given as human symbols even where the study used another organism, and not in the table's order.

Genes (26): A2M, ADAM22, AFP, AGT, ARL17B, B3GAT2, BCAN, CRIPTO, DCT, DPP10, FYN, IAH1, IFTAP, LRRC4C, LYPD1, MUC13, PAQR5, PARM1, PCDH19, POU5F1, REC8, SI, SPINK1, TACR1, TM4SF4, ZNF736
Column: Table1.pdf-0-Unnamed_0
Caption: Click here for additional data file

Genes (5): DOCK8, DPP10, IAH1, LRRC4C, ZNF736
Column: fcell-10-1034679.pdf-5-Gene_1

Genes (6): B3GAT2, CTRB1, DPP10, IAH1, SLC6A5, TACR1
Column: fcell-10-1034679.pdf-5-Gene_2

Paper: PMC9731341
